Paper: PMC5716755
Gene lists read by software from the paper's tables and supplementary files (Rummagene). Names were converted to human gene symbols, whatever the organism studied; row order is not kept.

Column: oncotarget-08-98623.nxml--Gene
Caption: genome-wide data set. Uncorrected P-values for all calculated case-control comparisons are provided in Table **3**  Associations of CRC susceptibility SNPs identified by preceding GWASLAMC1DUSP10SLC8A1NABP1/SDPRTERCFSTL5PAPD7TERTPITX1/H2AFYSRSF3/CDKN1ATPK1EIF3HTRPS1/EIF3H/UTP23CASC8CASC8, MYCTPD52L3/UHRF2/GLDCKRT8P16/TCEB1P3ZMIZ1-AS1ABCC2/MRP2TCF7L2VTI1AHSPA12AFADS2FADS1FEN1POLD3COLCA1,2CD9CCND2ATF1LARP4/DIP2BTBX3BMP4/ATP5C1P1/CDKN3/MIR5580SCG5, GREM1, FMN1CDH1/ZFP90NXNSMAD7RHPN2TGFB1, B9D2BMP2/HAO1/FERMT1LAMA5
Genes (23): CCND2, EIF3H, FADS2, VTI1A, ATF1, RHPN2, POLD3, FEN1, SLC8A1, TENT4A, SMAD7, HSPA12A, LAMA5, LAMC1, TBX3, TERT, NXN, DUSP10, TCF7L2, FSTL5, TPK1, CD9, FADS1
